Gene lists read by software from the paper's tables and supplementary files (Rummagene). Names were converted to human gene symbols, whatever the organism studied; row order is not kept.

Genes (20): APOA1, APOA2, APOA4, APOC2, APOC3, APOD, APOE, APOH, C1QA, C1QB, C1S, C2, C4BPA, CDC42, CFB, FN1, ITIH4, SAA4, SERPINF2, THRB
Column: NA-006-D4NA00743C-s001.pdf-0-Symbol

Paper: PMC11465410
